Gene lists read by software from the paper's tables and supplementary files (Rummagene). Names were converted to human gene symbols, whatever the organism studied; row order is not kept.

Genes (35): ABCA12, ADCY6, AMPD3, ARHGAP6, ATP8B1, CCDC198, CDH2, CERS6, CPXM1, DSC2, DUSP4, EPB41L5, EVC, FCRL4, FNIP2, GAS2, GRIA3, GSTT1, HERC5, IL17RB, JAZF1, MARCHF8, PPP1R21, RGS2, SASH1, SLAIN1, SYNE1, TBX15, TINAG, TNFAIP2, TNRC6C, TP53BP2, TSPYL5, UBE2QL1, ZNF711
Column: LSA-2022-01877.nxml--Symbol
Caption: BTBD3ReverseSPARCGAPDHFTSJ1ZNF711hsa-miR-181a-5pUniSp6 (miRNA Spike in)

Genes (30): ACVR2B, ALOX5, AMOTL1, APBB2, ATP1B1, ATP5MK, B3GALNT1, CBLB, CD38, COX7B, CTSW, DDX60L, ESF1, FBN2, FUT8, HTR7, IQGAP2, L1TD1, MANEAL, MPHOSPH8, MYO18A, MYO9B, PAPLN, PSMD7, RBPMS, RNASE6, SIX3, SPARC, SPATS2L, VEGFB
Column: LSA-2022-01877.nxml--Symbol_1
Caption: BTBD3ReverseSPARCGAPDHFTSJ1ZNF711hsa-miR-181a-5pUniSp6 (miRNA Spike in)

Paper: PMC9889914
